Gene lists read by software from the paper's tables and supplementary files (Rummagene). Names were converted to human gene symbols, whatever the organism studied; row order is not kept.

Genes (15): CD2, NPAS2, ATXN7, HES6, EPHB1, ING3, LSR, PROSER1, HOXC12, QDPR, RBM12, HECTD1, CDH23, ENTPD6, ZNF687
Column: AGE-54-73-s001.xlsx-moderate_impact_variants-Gene
Caption: et al., 2019; Appendix S1, Table S2. We identified 4855 homozygous private variants (Table **S3**)  Table S3  Click here for additional data file

Paper: PMC10092623
